Paper: PMC5145142
Source: Rummagene, which extracts columns of genes from supplementary tables. Genes are given as human symbols even where the study used another organism, and not in the table's order.

Column: pgen.1006467.s003.docx-0-Gene; pgen.1006467.s002.docx-0-Gene1
Caption: and amino acid residue changes are identified with reference to Ensembl reference sequences in **S2 Table**  Primers used in PCR amplification and sequencing of equine genes located in ECA11.(DOCX)  Click here for additional data file
Genes (5): NLRP1, WSCD1, KCNAB3, CXCL16, SHBG
